Paper: PMC12735780
Gene lists read by software from the paper's tables and supplementary files (Rummagene). Names were converted to human gene symbols, whatever the organism studied; row order is not kept.

Column: neurosci-06-00130.nxml-Table_2-Gene
Genes (9): GAK, LRRK2, SLC30A10, SLC39A2, HLA-DRA, GDNF, SFXN2, TH, STBD1
